Gene lists read by software from the paper's tables and supplementary files (Rummagene). Names were converted to human gene symbols, whatever the organism studied; row order is not kept.

Genes (17): ATF3, CEBPB, ESRRA, FOSL2, FOXM1, MEF2A, NFE2, NR2F2, NRF1, PRDM1, RFX5, RXRA, SIX5, SP1, TCF12, TEAD4, ZBTB7A
Column: v1.xml-Table_1-Tethered_TF

Paper: PMC5657590
